Paper: PMC9158115
Gene lists read by software from the paper's tables and supplementary files (Rummagene). Names were converted to human gene symbols, whatever the organism studied; row order is not kept.

Column: Table3.XLS-top_50_in_CTAG1B_POS-NAME; Table3.XLS-top_50_in_CTAG1B_POS-GENE_SYMBOL; Table5.XLS-Upregulated_inCTAG1_POs-Unnamed_4
Caption: Click here for additional data file
Genes (29): CTAG1B CCNB3 EIF3A STX1A ADAMDEC1 GLDC MICAL2 CDK6 KRT6A TIPE3 PCDHB12 SIM2 KDM4C PCDHB8 H3C8 PTH2R ADCY1 PCDHB3 STAG3 MDM2 LAMA1 FUT6 CYP2D6 SYNGR3 ANGPT2 TRIB1 CTAG2 LGSN ZNF107

Column: Table3.XLS-top_50_in_CTAG1B_NEG-NAME; Table3.XLS-top_50_in_CTAG1B_NEG-GENE_SYMBOL; Table5.XLS-Upregulated_inCTAG1B_Neg-Unnamed_4
Caption: Click here for additional data file
Genes (35): TPT1 RPS10 MSMB RPS15 RPS3A RPL3 RPL13A RPS27A RPS3 RPL39 RPS20 RPS16 RPL41 RPL10A RPL34 RPS24 RPL32 RPS13 RPS19 RPL21 RPL12 ACTB TAGLN RPL11 RPS4X ACTG1 UBC SLC36A2 RPS18 RPL24 RPL9 NACA RPL27 RPL29 RPL7A

Column: Table5.XLS-Upregulated_inCTAG1_POs-Upregulated_in_phenotype_CTAG1A_Pos
Caption: Click here for additional data file
Genes (34): LMO2 APOB KCNAB3 TMEM91 APBB1 IZUMO1 ICMT EPHA10 PTPRH DEFA4 FOXS1 ODAM TULP1 LRTM1 CRX ZNF461 SPACA3 PRPS1L1 LIN9 CTCFL NRN1 SIGLEC11 FBXL13 CCDC54 ADGRG4 IRAK3 TNFRSF17 CTAG1A FAM76A SIGLEC16 PYY FXYD4 BARX1 ADRA1A

Column: Table5.XLS-Upregulated_inCTAG1_POs-Unnamed_2
Caption: Click here for additional data file
Genes (44): HSPA13 ADGRG6 NIBAN1 CD55 GOLGA4 ZFC3H1 TTPAL SREK1 AMOTL2 TCERG1 SCHIP1 ZC3H7A LTBP3 LIMS1 P3H2 KPNB1 CHL1 SMURF2 ATP2B1 DSP PLPP3 WWTR1 SUCO PDP1 PRELID3B TICAM2 CITED2 OSBPL10 KTN1 SLTM RHBDF1 HLA-DQB1 GLDC HLA-DMB TASOR2 C1R CTAG1A IL6ST FANCL PREPL LUC7L3 PRPF40A SNX10 AHR

Column: Table5.XLS-Upregulated_inCTAG1_POs-Unnamed_3
Caption: Click here for additional data file
Genes (46): ATP5PF VIM HLA-F FN1 GAA NDRG1 GSTO1 CTNNAL1 CYB5R3 VAT1 USP11 CALU SH3BGRL3 FAM50A HGS QSOX1 VKORC1 BRI3 TAGLN2 ENO1 TTYH3 MRPL33 LEPROT SMS EMP3 CAPN2 ARHGDIA CTAG2 PFKM CTHRC1 TUBB2A ATP6V0B ADGRG1 CTAG1B CTSA MDH1 SPOCK1 PGM1 TIMP2 ANXA1 UXT PFKP TIMP1 OAT PLIN3 SRM

Column: Table5.XLS-Upregulated_inCTAG1_POs-Unnamed_5
Caption: Click here for additional data file
Genes (43): NELFE HSPH1 DNAJC7 RPA2 SH3GLB1 PSMC3 CCDC86 PLEK2 RBBP8 ATP6V1C1 PITPNB SNRPC RPF1 SF3B2 VCX2 CYB5R3 ATP6V0D1 STIP1 RPP40 RAB14 ITGA6 FKBP4 SRPRB ABCF1 UTP6 GMNN MAGEA12 BCAS2 MRPS2 VTI1B SLC52A2 MEA1 VCY NSF EBNA1BP2 PRMT5 PCMT1 RNASEH2A DNTTIP2 CTAG1A TSPYL5 HARS1 JAG1

Column: Table5.XLS-Upregulated_inCTAG1_POs-Unnamed_6
Caption: Click here for additional data file
Genes (42): MARCO CAMP SACK1E KISS1 CDH15 ZBTB44 DPEP2 DHX58 CTAG1A MYCN NPVF LHX5 SLC7A1 HTR7 TEC KCNQ2 SLC7A4 S100G CDKN2D H1-6 ACSM2A TRIM17 UPK3B CTAG2 GP1BB OR10H2 DCLK2 TNK2 ARC SMAD9 DCHS2 SLC6A7 NPHS1 MAP4K2 BRF1 ADARB1 USP53 ACKR1 SPANXA1 HSPA12A THBD MSH5

Column: Table5.XLS-Upregulated_inCTAG1_POs-Unnamed_7
Caption: Click here for additional data file
Genes (48): TRA2B DAZ2 SLC16A6 CPVL CCDC170 TTC4 TUBB1 USP36 LRP2BP VDR KCNMB3 MUC1 DYRK1A VAMP8 MCM5 TEX13A PAGE1 MAGEA4 CHEK2 INHBC APOBEC3F FAM163A ZNF839 EZH2 TSR1 TIPIN AURKA AGTR1 ASB7 ARFGEF2 PES1 NDOR1 SYNCRIP LRRK1 EYA2 AVEN BET1L TMF1 CTAG1A ZNF446 XAGE1B KCNV2 ANKMY1 MED8 IGLL1 ARHGAP19 USP18 RBM15

Column: Table5.XLS-Upregulated_inCTAG1_POs-Unnamed_8
Caption: Click here for additional data file
Genes (43): COX7A2 G0S2 IMPDH2 CCT3 EIF3D TIMM8B PFN1 LAMC1 ATP5MJ TUBB ATP5F1E ENO1 ASS1 NPM1 MGST3 KARS1 NSA2 FBN1 NDUFA1 ITIH5 UQCRH NFIB NDUFS5 NREP ADIPOQ SNRPD2 PTX3 ATP5MC3 OLA1 CTAG2 ATP5MC2 TAC1 PSMB7 VCAN GPX4 SLC44A5 COL4A1 NCOA4 SERPINH1 CTAG1A CXCL12 HMGN1 FZD4

Column: Table5.XLS-Upregulated_inCTAG1_POs-Unnamed_9
Caption: Click here for additional data file
Genes (47): ISYNA1 CCT2 RSL24D1 PPM1J SET NPM1 SEC11A CDK4 PTBP1 CRLF1 CAPRIN1 AHCY ESD GAS1 OLA1 EPHX1 MRPL3 TYMS DDX21 SLC44A5 CTAG1A SIX1 H2BC12 NR2F1 PRAME H4C3 GPX1 COL5A1 RBMX BANF1 TLE1 ADNP MRC2 NSA2 RAB13 SOSTDC1 APEX1 DUT CCT3 HMGN1 CTAG2 GLT8D2 SERPINH1 NONO SH3BP4 NET1 TKT

Column: Table5.XLS-Upregulated_inCTAG1_POs-Unnamed_10
Caption: Click here for additional data file
Genes (33): TDRD12 CLDN10 PEG10 SYT12 CPS1 PCDH10 HS6ST2 GNG4 IRX4 NPW OSBP2 ALOX15B RXFP1 BCHE ALX1 RBP7 PHYHD1 S100A12 MAGEB2 HYAL1 COBL TGM1 CCNA1 FLNC SMOC1 CTAG1A H4C14 DIRAS3 BRINP3 NIPAL4 NOX5 CES1 BCL2L10

Column: Table5.XLS-Upregulated_inCTAG1B_Neg-Upregulated_in_phenotype_CTAG1A_Neg
Caption: Click here for additional data file
Genes (37): GAPDH RPS3A RPS6 ACTB HSPA8 RPS19 RPL9 RPL23A RPL27 SFN RPS27 MT2A RPS29 RPL30 RPL3 RPS12 RPL11 RPS3 S100A2 RPS20 RPLP0 RPL7 UBC RPS16 RPL39 RPS27A LDHA RPL17 RPS13 PPIA RPL7A RPL13A TMSB10 RPS18 TPT1 RPS4X EEF1A1

Column: Table5.XLS-Upregulated_inCTAG1B_Neg-Unnamed_2
Caption: Click here for additional data file
Genes (36): LGALS3 RPS20 RPS18 RPL32 RPL3 EEF1A1 RPS15 PMEL RPL13A RPL23A RPL39 RPL18A CFL1 RPS19 RPL30 GAPDH RPLP1 RPL41 B2M TMSB10 RPS23 RPL8 RPL7A RPS2 ACTG1 UBB RPS17 LGALS1 HLA-A CD63 RPLP0 ACTB HLA-C MLANA RPS3A RPS3

Column: Table5.XLS-Upregulated_inCTAG1B_Neg-Unnamed_3
Caption: Click here for additional data file
Genes (42): RPL30 COX6C RPL23A HSPA8 LDHA RPS18 RPS12 RPS27A HSP90AA1 RPL27 RPS27 RPS3A EEF1A1 TUBA1C KRT19 TPT1 RPS3 RPLP0 RPL11 RPS17 RPS13 CFL1 TUBA1B NACA RPL35 RPL3 ACTG1 PABPC3 GAPDH PPIA RPS20 RPL13A KRT18 RPL7A RPL7 RPL9 RPL8 ACTB UBB RPS4X EEF2 RPL39

Column: Table5.XLS-Upregulated_inCTAG1B_Neg-Unnamed_5
Caption: Click here for additional data file
Genes (36): RPL13A RPS23 ACTG1 RPL23A RPS3A RPL39 RPL8 RPS15 RPS18 RPL3 UBB RPL18A RPL32 RPS3 EEF1A1 ACTB TUBA1B RPL9 RPS17 RPL41 RPS29 CFL1 RPS20 RPS16 RPL22 RPS19 RPL30 RPLP0 RPL7A RPL36A RPL4 RPSA RPLP1 TMSB10 RPS2 GAPDH

Column: Table5.XLS-Upregulated_inCTAG1B_Neg-Unnamed_6
Caption: Click here for additional data file
Genes (34): RPS3 RPL13A RPS6 RPL3 RPS18 RPS19 TUBA1C RPS23 TUBA1B RPL22 RPL32 TMSB10 GAPDH RPS17 RPL7A RPL9 RPL4 RPL23A RPS3A RPLP1 RPL41 RPS2 RPL24 RPS20 EEF1G ACTB CFL1 ACTG1 EEF1A1 RPS15 RPLP0 H3-3A RPL12 RPL30

Column: Table5.XLS-Upregulated_inCTAG1B_Neg-Unnamed_7
Caption: Click here for additional data file
Genes (37): H3-3A CFL1 EEF1A1 EIF4A2 RPL7A TUBA1C RPL23A RPS15 RPL3 ACTB TNP1 EIF1 PTGDS TUBB4B RPL41 RPS3A RPL9 CST3 RPL32 RPL13A RPS2 RPS28 RPS27 PRM2 TUBA1B ACTG1 RPS18 UBB TPT1 BEX3 ZIC1 EEF2 PRM1 RPS20 CALM2 RPL30 GAPDH

Column: Table5.XLS-Upregulated_inCTAG1B_Neg-Unnamed_8
Caption: Click here for additional data file
Genes (38): RPL29 REG1A RPS3A RPL13A RPLP0 PRSS2 RPL9 CEL RPL30 PRSS3 PRSS1 RPL32 RPL7A CPA2 CPB1 RPS2 PLA2G1B RPS23 RPS15 RPL39 RPL23A RPS6 RPL34 RPS17 RPS19 EEF1A1 RPL41 CTRC CLPS CTRB1 RPS29 PNLIP ACTB RPL3 RPS18 CELA3A CELA3B CPA1

Column: Table5.XLS-Upregulated_inCTAG1B_Neg-Unnamed_9
Caption: Click here for additional data file
Genes (34): MT1HL1 RPS2 RPL3 RPS18 PGC RPL23A EEF1A1 RPS15 RPL13A LIPF RPS19 RPS20 RPL9 MT2A RPL30 ACTB RPS3A RPS27 PGA3 RPLP0 RPS17 RPS23 RPL34 RPL32 RPL41 ACTG1 RPS6 RPS29 GAPDH RPL4 FABP6 B2M RPLP1 RPL7A

Column: Table5.XLS-Upregulated_inCTAG1B_Neg-Unnamed_10
Caption: Click here for additional data file
Genes (30): RPL8 RPS17 SFN RPL7 RPS28 RPL39 RPS24 RPL18A RPS20 RPS18 RPS27 RPS2 RPL41 RPS10 RPS15 RPS29 TMSB10 RPS3A RPS6 RPS4X H3-3A HSPB1 RPLP0 GAPDH RPL13A RPL4 RPS16 RPLP2 ACTB RPL34
